Gene lists read by software from the paper's tables and supplementary files (Rummagene). Names were converted to human gene symbols, whatever the organism studied; row order is not kept.

Genes (305): SUSD2, QSOX2, EIF2S2, CIAO2A, NEDD4, ZGPAT, HTATIP2, FAR1, GPRASP2, SKP1, ACYP1, SREK1, EPS15, CABYR, SERPINA3, MTMR9, CROT, PARP1, BRIP1, CITED4, CYP4F11, UGT2B7, TGFBI, NIBAN1, FTL, OGT, NARS1, SMIM14, PIR, MARVELD2, PTGR1, TUBA1C, DNAAF4, TXN, DNAJB14, PAPSS2, TMEM191B, OSR2, TMPRSS2, UGT1A6, AKR1C4, NDUFB2, BIRC2, GPER1, ACOT4, NKX3-2, USP38, EID2, RDX, SQSTM1, AKIRIN2, RNF14, SEC31A, PRPF38A, MTMR6, TYW1B, S100A9, CCDC102A, OSBPL10, UBE2G1, FAM50B, PIGC, CAB39L, FBP1, CXCL8, CLIC3, SLC2A4RG, PIGG, RAB22A, RYK, FFAR2, JMJD8, MT1F, DOK4, ABCB6, HOXA5, KLF2, SLC35A3, ARHGAP4, WWC3, ZNF669, SLC4A8, ODAD3, SET, TMEM14B, MRPL35, HCFC1R1, SLC44A2, RFESD, SUB1, FNDC3B, TAX1BP1, LEPROTL1, S100A8, SERBP1, PLAUR, DIP2B, TIA1, LYZ, SPOPL, AKR1B10, RASSF7, SIK3, MPP3, TMED5, PRSS23, HECTD3, PLS1, SCNN1A, MTHFD1L, PRDX1, HOXB7, GPR137, G6PD, MMD, CMBL, TAX1BP3, FAXDC2, AHCYL1, SLC48A1, ZNF688, LPAR2, TUFT1, TBPL1, HIGD1A, SPSB2, JADE3, THUMPD1, GCLM, ZNF74, TM9SF1, TCEA1, HAGH, NSMAF, UGDH, PANX2, KBTBD11, TKT, TOMM7, TMBIM4, FTH1, POLR3H, SPHK2, NINJ1, MKNK1, PLPP1, ABCC3, USP1, C20orf204, LRCH4, RIDA, BNIPL, AKR1C3, SRXN1, PPCS, C1QTNF6, TMEM125, KCNN4, KLC1, XPO4, DGUOK, RILPL2, SELENOT, TBC1D13, SELENOW, JAKMIP3, ZC3H7A, RNF34, FDFT1, AKTIP, SLC4A7, ALDH1A3, B3GALT4, CDK9, TALDO1, BLCAP, ADARB1, DENND4B, EHD1, ARHGAP32, MIEF1, INPP5J, CHRD, RPL23A, TOM1L1, VTA1, DCLRE1A, SRBD1, HMOX1, NQO1, TMUB1, MYRFL, DYNLRB1, HGD, RDH11, MTRR, HOXC6, MAEA, GPX2, RBM12, FOXJ2, DNAJC27, ATOH8, SLC3A2, LTN1, TMEM43, SCIN, CILK1, ARMCX1, NXPE2, C6orf141, CFL2, MACIR, RHPN2, LSM14A, JMJD1C, NDRG4, BAMBI, SLC7A11, ABCC2, OAF, CBR3, DCP2, LCLAT1, RPP25L, LIPT1, ATP6V1C1, GMPR2, FSD1, NDRG1, UBE2L3, FECH, TEAD2, MGST1, CRTAP, PAAF1, TXNRD1, METTL21A, ME1, PIM3, SLC25A20, S1PR3, GARRE1, UBE3A, PROSER2, TXLNA, B3GALNT1, HTRA2, HES1, RRN3, HMGCS1, ST6GAL1, EPHX2, SEMA4C, TARS1, PLSCR3, CCNC, PRRC2B, MTHFD2, SHTN1, PYM1, VEGFA, UQCRB, CCNYL1, ENPP5, RAPH1, FTO, FHIP2A, XYLB, TRAPPC6B, NFE2L2, PLXNB1, KLHL28, SLC12A2, MAPKAPK3, LEF1, SLC61A1, AMACR, UBE2V1, SHPK, ID1, MAL2, S100A4, MED20, EDEM1, ASF1A, LARP4, MOCS1, CRB3, BCL2L12, NAP1L5, CEBPG, OSGIN1, GALNT1, DDX18, OSTM1, NACC2, ZNF358, PGM5, KYNU, TRAFD1, NUDT1, AKR1C2, STK26, VCF1
Column: 41598_2017_16226_MOESM2_ESM.xlsx-mimic_vs_inhibitor_noFC-Symbol; 41598_2017_16226_MOESM2_ESM.xlsx-TableS1-Unnamed_3
Caption: Supplementary Datasets

Genes (372): CIAO3, ELL2, ITPKA, TUBB6, SEC23A, AMZ1, PSEN1, PIM3, ARIH2, AKR1B15, S100A8, ZDHHC8, FZD9, CHST2, OXCT1, RABEPK, SQSTM1, SEH1L, LRTOMT, OR11H1, LHX4, DNMT3B, GAR1, GARRE1, CDC42EP4, RECQL4, SNRNP200, FTH1, ASNS, EHD1, MYLIP, HES1, FAM117B, DCAF6, HMGCR, RNF144B, XYLB, RIDA, BLZF1, GLRX, LTB, SKP2, LYAR, LXN, ZNF770, GPRASP2, ATXN1, MAG, ZC3H7A, PDE7A, UBE2V1, NIBAN1, PCDH7, LEPROTL1, LMBRD1, ABCC3, NET1, PTGES, SLC35A3, POLR1A, RYK, FAM24B, SDSL, RSRC1, RAF1, FSD1, KLF10, AKR1C4, ACYP1, CHST15, CCT6B, GPX8, FLVCR2, NSMCE1, PRKAG2, KBTBD11, STOX1, FAHD2A, SKP1, GMPR2, PDLIM3, KRT24, PPM1G, DHCR7, HAX1, ERRFI1, ZNF696, HSPD1, BRPF3, SLC7A11, CCDC102A, AKR1B1, PNPLA6, HDGF, MNS1, S1PR3, PRR5, THOC3, TMEM43, CCDC170, GABPB2, ATP5MC1, RUSC1, ZBTB18, EPHX2, TACSTD2, PEX11A, MTHFD1L, PANX2, TMEM248, MYH10, CHRD, JADE3, AKIRIN2, WDR5B, SERPINA3, GPX2, PPP1R3C, H3-3B, ME1, SERHL2, RGS11, SLC3A2, SRPK2, INPP5J, TFPI, ADA, VTA1, HNRNPD, SEL1L3, STC2, UGT1A6, QSOX2, CRYGB, TEAD2, TYW1B, SLC12A2, HIGD1A, RDX, MAPKAP1, CMIP, KCNMB4, NDRG4, UGT2B7, SCIN, MTRR, ENTREP3, P2RY6, UNKL, GPHN, MCL1, BRMS1L, NUP50, NDUFB2, CCN2, NTAQ1, AIF1L, C1QTNF6, CDCA5, BCL2L12, DCP2, SLC66A2, BCL10, PTGR1, CEACAM6, LSM14A, ADARB1, CD276, OSR2, ARL5A, KCNH2, PROSER2, SERPINI1, GALNT1, POLR2G, RNF34, FTL, SERBP1, SCPEP1, ST6GAL1, CYP1B1, TRERF1, ABCC2, AKR1B10, S100P, DPM1, TCEA1, CSAD, SRXN1, ATRIP, TXN, ELP2, KYNU, AKIRIN1, CXXC5, AFAP1, LTV1, USP36, SLC4A8, BIRC5, SLC5A6, RNF14, EID2, MMAA, METTL21A, MCM7, PGM5, CCL2, SCNN1A, ITPR1, CXCL8, METRNL, TMEM154, AKR1C2, RFTN1, TMPRSS2, VDAC1, INSIG1, NARS1, VEGFA, HMOX1, TM9SF1, TSPYL6, PFKFB3, C19orf33, STRADB, ZNF823, DNAJA1, C1orf21, METAP2, BEX2, CFL2, PRRT3, NQO1, C3orf52, DGUOK, STK26, BLVRB, ARHGEF19, SLC44A2, NXF1, RFC3, SLC25A20, NSF, NEDD4, CALML4, NABP1, FRAT1, PRSS23, CAB39L, DNAJB14, FECH, HGD, CIAO2A, PRMT6, TARS1, OSGIN1, SLC48A1, CABYR, PRDX1, CYP1A1, NRP1, FHIP2A, TMEM116, TMBIM4, ZFHX3, SEC31A, CDK19, CROT, LMO1, INPP5A, HSPH1, PRR14, PARP8, RAPH1, OSTM1, FOXA2, PDLIM7, CAPN13, CAPN14, TXNRD1, JMJD8, PAAF1, DCLRE1A, IQCN, MMD, NECAB2, VASN, ADRA2C, SUSD3, UQCRB, MAU2, RGS20, SLC25A16, TRAFD1, NUDT1, MGST1, S100A4, ALDH1A3, TGFBI, SERPINH1, PLA2G4C, DSC2, B3GNT6, ERBB3, NDRG1, ZNF614, S100A9, ASPNAT, AMD1, TUFT1, ASS1, GABPB1, CYP24A1, RND1, C20orf204, INSYN1, MTHFD2, EDEM1, PTHLH, HOXA5, TMUB1, GDF15, SRBD1, RCAN1, PPP1CC, HMGCS1, KCNN4, TXNDC9, TEF, IL24, PAX9, MBNL2, TRAPPC6B, FDFT1, UBE3A, GRM7, PLPP1, ITGB1BP1, GPX3, OAF, TMTC3, CYSRT1, CFLAR, AKR1C3, CXCL3, CCN1, HSPA5, SUB1, TAX1BP1, GPER1, BLCAP, ARMCX1, ARSD, MB, MOCS1, CCDC25, RAB22A, TOR1AIP2, FIGNL1, HK1, MRPS15, PLD1, ELOVL4, CBR3, ABCB6, FAM217B, SPTSSA, ATXN1L, NME1, CYP4F11, HOXC6
Column: 41598_2017_16226_MOESM2_ESM.xlsx-TableS2-Unnamed_4
Caption: Supplementary Datasets

Genes (144): HIF1A, ABCE1, DENND4B, PARG, PANX2, KIF14, CXCL8, DCLRE1A, XPO4, DMTF1, TCEA1, SPOPL, RABIF, MME, OPA1, BZW1, ZNF367, HINT3, JHY, TTN, RDX, TXN, TRAPPC1, PLAUR, KLHDC10, SRXN1, SMARCC2, NQO1, STK26, HMGCS1, SLC30A5, PRSS23, FECH, TBC1D24, NANOS1, MVB12A, SELENBP1, SLC7A11, WAPL, RNASEK, EFCAB5, CCNYL1, BRIP1, CNEP1R1, ATXN2L, UBE2E3, PAPSS2, SLC71A2, PRIM2, AHCYL1, TXNRD1, PXMP4, TAX1BP1, GNAI3, SENP6, DNAJC10, SGO2, SLC35A3, S1PR3, CCDC14, ME1, CSTF3, PPP2R3A, SPAG9, ABCA10, MYCBP2, TRIM51, CD70, UGT1A6, FTL, AKR1C4, ADGRF5, PRDX1, PNISR, TRMT2A, AZIN1, LYSMD1, TKT, PLXNB1, UGT2B7, PON1, ZHX1, AIG1, POLR2B, LYZ, MSH6, DPH5, MTMR6, MESP1, DHX15, C12orf56, TMF1, AP5S1, HMMR, GPX2, SPANXD, MTHFD2, MORC3, FARS2, ACBD7, MT1H, MATR3, ZBBX, ZSCAN31, CS, MIS18A, ZNF320, FBXO30, KMT5B, DNAJB14, IFNB1, TFIP11, RAB22A, FTH1, ABCA9, PIR, PLIN3, HGD, BEX4, NFE2L2, AKR1C2, SIK3, GPD2, KITLG, S100A4, BAX, ZEB2, ABCC3, EIF4ENIF1, CIAO1, RPL14, CCNC, RPL32, HIPK1, CCDC125, ZNF114, AKR1C3, BNIPL, PTGR1, SHOC2, MAPK6, PLS1, SHTN1, HNRNPR
Column: 41598_2017_16226_MOESM2_ESM.xlsx-TableS3-Unnamed_4
Caption: Supplementary Datasets

Paper: PMC5698490
